Paper: PMC3706836
Gene lists read by software from the paper's tables and supplementary files (Rummagene). Names were converted to human gene symbols, whatever the organism studied; row order is not kept.

Column: scrt202.nxml--Gene
Caption: Gene-expression profiles were evaluated after **1**  Functional grouping of osteogenic gene expression after 1 week of dynamic culture in vitroSkeletal developmentAHSGAMBNAMELYENAMSTATHALPLCALCRDMP1BMP3BMP5COL2A1Cell growth and differentiationIGF1RIGF2TGFB3IGF1BMP2GDF10TWIST1FLT1Extracellular matrix moleculesMMP10CSF2CSF3ITGAMCOL14A1CTSK
Genes (25): AHSG, ALPL, AMBN, AMELY, BMP2, BMP3, BMP5, CALCR, COL14A1, COL2A1, CSF2, CSF3, CTSK, DMP1, ENAM, FLT1, GDF10, IGF1, IGF1R, IGF2, ITGAM, MMP10, STATH, TGFB3, TWIST1
